Paper: PMC7131892 (part 32 of 222)
Gene lists read by software from the paper's tables and supplementary files (Rummagene). Names were converted to human gene symbols, whatever the organism studied; row order is not kept.

Column: NIHMS1554664-supplement-Sup_DataSet_5.xlsx-GO_MDD-Unnamed_429
Caption: top of the list by performing an incremental enrichment analysis (Methods, see Supplementary Data 4–**5**)  Supplementary Data 5 Gene ontologies of brain disorder risk genes based on cMAGMA
Genes (5): FASTKD5, PDE4B, PTAFR, PTPN11, TENT5C

Column: NIHMS1554664-supplement-Sup_DataSet_5.xlsx-GO_MDD-Unnamed_430
Caption: top of the list by performing an incremental enrichment analysis (Methods, see Supplementary Data 4–**5**)  Supplementary Data 5 Gene ontologies of brain disorder risk genes based on cMAGMA
Genes (5): NPR1, NT5C1B, PAM16, TH, UPP1

Column: NIHMS1554664-supplement-Sup_DataSet_5.xlsx-GO_MDD-Unnamed_431
Caption: top of the list by performing an incremental enrichment analysis (Methods, see Supplementary Data 4–**5**)  Supplementary Data 5 Gene ontologies of brain disorder risk genes based on cMAGMA
Genes (5): FOXL2, HINT1, HSF1, KCNE1, PARG

Column: NIHMS1554664-supplement-Sup_DataSet_5.xlsx-GO_MDD-Unnamed_432
Caption: top of the list by performing an incremental enrichment analysis (Methods, see Supplementary Data 4–**5**)  Supplementary Data 5 Gene ontologies of brain disorder risk genes based on cMAGMA
Genes (5): ADIPOQ, AKR1B15, LIMS1, PKP3, ZFP36L1

Column: NIHMS1554664-supplement-Sup_DataSet_5.xlsx-GO_MDD-Unnamed_433
Caption: top of the list by performing an incremental enrichment analysis (Methods, see Supplementary Data 4–**5**)  Supplementary Data 5 Gene ontologies of brain disorder risk genes based on cMAGMA
Genes (5): GPX1, MAP3K2, PDE4B, PENK, YTHDF3

Column: NIHMS1554664-supplement-Sup_DataSet_5.xlsx-GO_MDD-Unnamed_434
Caption: top of the list by performing an incremental enrichment analysis (Methods, see Supplementary Data 4–**5**)  Supplementary Data 5 Gene ontologies of brain disorder risk genes based on cMAGMA
Genes (5): MRPS17, NT5C1B, RPS23, SLC2A4, YWHAG

Column: NIHMS1554664-supplement-Sup_DataSet_5.xlsx-GO_MDD-Unnamed_435
Caption: top of the list by performing an incremental enrichment analysis (Methods, see Supplementary Data 4–**5**)  Supplementary Data 5 Gene ontologies of brain disorder risk genes based on cMAGMA
Genes (5): CAV3, HOGA1, HSF1, PDE2A, SMAD1

Column: NIHMS1554664-supplement-Sup_DataSet_5.xlsx-GO_MDD-Unnamed_436
Caption: top of the list by performing an incremental enrichment analysis (Methods, see Supplementary Data 4–**5**)  Supplementary Data 5 Gene ontologies of brain disorder risk genes based on cMAGMA
Genes (5): CDH2, MRPL20, PPARA, SLC8A1, ZFP36L1

Column: NIHMS1554664-supplement-Sup_DataSet_5.xlsx-GO_MDD-Unnamed_437
Caption: top of the list by performing an incremental enrichment analysis (Methods, see Supplementary Data 4–**5**)  Supplementary Data 5 Gene ontologies of brain disorder risk genes based on cMAGMA
Genes (5): ATF7, C1QTNF12, ENTPD5, MRPL33, YTHDF3

Column: NIHMS1554664-supplement-Sup_DataSet_5.xlsx-GO_MDD-Unnamed_438
Caption: top of the list by performing an incremental enrichment analysis (Methods, see Supplementary Data 4–**5**)  Supplementary Data 5 Gene ontologies of brain disorder risk genes based on cMAGMA
Genes (5): KIF5B, MRPS6, NANOS3, PDE4B, RPS23

Column: NIHMS1554664-supplement-Sup_DataSet_5.xlsx-GO_MDD-Unnamed_439
Caption: top of the list by performing an incremental enrichment analysis (Methods, see Supplementary Data 4–**5**)  Supplementary Data 5 Gene ontologies of brain disorder risk genes based on cMAGMA
Genes (5): NFS1, PDE2A, PPM1D, SECISBP2, TRARG1

Column: NIHMS1554664-supplement-Sup_DataSet_5.xlsx-GO_MDD-Unnamed_440
Caption: top of the list by performing an incremental enrichment analysis (Methods, see Supplementary Data 4–**5**)  Supplementary Data 5 Gene ontologies of brain disorder risk genes based on cMAGMA
Genes (5): CAVIN3, DRD1, LIN28B, MARS2, PPARA

Column: NIHMS1554664-supplement-Sup_DataSet_5.xlsx-GO_MDD-Unnamed_441
Caption: top of the list by performing an incremental enrichment analysis (Methods, see Supplementary Data 4–**5**)  Supplementary Data 5 Gene ontologies of brain disorder risk genes based on cMAGMA
Genes (5): BCKDHA, ENO4, ENTPD5, PKIA, WT1

Column: NIHMS1554664-supplement-Sup_DataSet_5.xlsx-GO_MDD-Unnamed_443
Caption: top of the list by performing an incremental enrichment analysis (Methods, see Supplementary Data 4–**5**)  Supplementary Data 5 Gene ontologies of brain disorder risk genes based on cMAGMA
Genes (5): MPV17L2, NANOS1, PGAM1, SECISBP2, SOCS1

Column: NIHMS1554664-supplement-Sup_DataSet_5.xlsx-GO_MDD-Unnamed_444
Caption: top of the list by performing an incremental enrichment analysis (Methods, see Supplementary Data 4–**5**)  Supplementary Data 5 Gene ontologies of brain disorder risk genes based on cMAGMA
Genes (5): BCL2L1, DPYD, HTD2, LIN28B, PRKN

Column: NIHMS1554664-supplement-Sup_DataSet_5.xlsx-GO_MDD-Unnamed_445
Caption: top of the list by performing an incremental enrichment analysis (Methods, see Supplementary Data 4–**5**)  Supplementary Data 5 Gene ontologies of brain disorder risk genes based on cMAGMA
Genes (5): ENO4, IDO2, POLG2, PTEN, SP1

Column: NIHMS1554664-supplement-Sup_DataSet_5.xlsx-GO_MDD-Unnamed_447
Caption: top of the list by performing an incremental enrichment analysis (Methods, see Supplementary Data 4–**5**)  Supplementary Data 5 Gene ontologies of brain disorder risk genes based on cMAGMA
Genes (5): FFAR3, FRMD5, H1-0, MRPL46, NANOS1

Column: NIHMS1554664-supplement-Sup_DataSet_5.xlsx-GO_MDD-Unnamed_448
Caption: top of the list by performing an incremental enrichment analysis (Methods, see Supplementary Data 4–**5**)  Supplementary Data 5 Gene ontologies of brain disorder risk genes based on cMAGMA
Genes (5): DPYD, IRS2, MRPL12, PNRC2, QARS1

Column: NIHMS1554664-supplement-Sup_DataSet_5.xlsx-GO_MDD-Unnamed_449
Caption: top of the list by performing an incremental enrichment analysis (Methods, see Supplementary Data 4–**5**)  Supplementary Data 5 Gene ontologies of brain disorder risk genes based on cMAGMA
Genes (5): FDX2, GNG2, HMGB1, IDO2, RAD9A

Column: NIHMS1554664-supplement-Sup_DataSet_5.xlsx-GO_MDD-Unnamed_450
Caption: top of the list by performing an incremental enrichment analysis (Methods, see Supplementary Data 4–**5**)  Supplementary Data 5 Gene ontologies of brain disorder risk genes based on cMAGMA
Genes (5): NBEA, NDUFA7, PDE2A, RPL14, STK31

Column: NIHMS1554664-supplement-Sup_DataSet_5.xlsx-GO_SCZ-intersection
Caption: top of the list by performing an incremental enrichment analysis (Methods, see Supplementary Data 4–**5**)  Supplementary Data 5 Gene ontologies of brain disorder risk genes based on cMAGMA
Genes (214): ABCA7, ABCC2, ABCC8, ACP3, ACTL6B, ADAMTS2, ADIPOR2, ADSS2, AGA, AGBL5, AGO1, AK2, ALKBH5, ALS2, ANK1, ANKIB1, ANLN, AOC1, AP2B1, ARHGAP44, ARPC3, ATP1A2, ATP5F1D, ATP6V0A1, B4GALT7, BAD, BAZ1B, BCAR1, BRCA1, BTBD7, CACNA1G, CACNG3, CAMK1G, CAPN3, CASP10, CD6, CDC27, CDC42, CDH3, CFH, CFLAR, CFTR, CHRNA3, CLU, CNTN1, COPZ2, COX10, COX15, CREBBP, CROT, CSDE1, CTDP1, CTNNA2, CUL3, CYP26B1, DCUN1D1, DDX11, DDX20, DHX33, DLG1, DNAH9, DNAJA3, DNAJC10, DPM1, DTNBP1, DVL2, EDC4, EFNA3, EIF2AK2, ELAC2, ELOVL5, EP300, ERP44, ETF1, ETV1, FAS, FGFR1, FGR, FUT8, FUZ, FYN, GABBR2, GAL, GAL3ST1, GATB, GCKR, GCLC, GDE1, GDPD3, GIPR, GUCY1B1, HIPK2, HSP90AA1, IARS2, IFNA6, ISL1, ITIH4, JADE2, KCNQ1, KDM1A, KDM4A, KHK, KMT2E, KRIT1, LAP3, LASP1, LIMA1, LPAR2, LRP1, LRP6, LUC7L, MAD1L1, MARK4, MCUB, MEF2C, MLH1, MRE11, MSR1, MTMR7, MYH13, MYOC, NCAPH2, NDUFAB1, NEURL1, NME1-NME2, NOS1, NOTCH3, NPC1L1, NR1H4, NRXN3, NUDCD3, OPRD1, OSBPL3, P2RX5, PACSIN2, PAF1, PAFAH1B1, PAX6, PDE4A, PDE4D, PGM3, PHLPP2, PIK3C2A, PIK3CB, PLCL1, PLEKHO1, PLXND1, PNKP, POLR2J, POMT2, POU2F2, PPP2R5B, PRKAR2B, PRKCZ, PSEN1, PSME4, PTN, RAB27A, RAB27B, RANGAP1, RBFOX1, RBM5, RECQL, REEP1, REXO5, RHOA, RORA, RPGRIP1L, RPS5, SCYL3, SEC61A1, SELE, SEMA3F, SIRT2, SLC22A16, SLC25A13, SLC32A1, SMPD3, SNCAIP, SNU13, SNX8, SP100, SPAG9, SPAST, SPDL1, SPI1, SPRTN, SPTLC1, SREBF1, ST3GAL1, STAB1, STAU2, STK4, STMN4, STPG1, SYT1, TBC1D2, TFAP2B, TIMP2, TNK2, TP53BP1, TRIM37, USH1C, USP28, VAMP3, VIM, VPS35, VPS41, VPS50, VTA1, WAPL, WNT16, ZMYND10, ZNF207

Column: NIHMS1554664-supplement-Sup_DataSet_5.xlsx-GO_SCZ-Unnamed_10
Caption: top of the list by performing an incremental enrichment analysis (Methods, see Supplementary Data 4–**5**)  Supplementary Data 5 Gene ontologies of brain disorder risk genes based on cMAGMA
Genes (269): ABCB4, ACAA1, ACHE, AGO3, ALAS1, ALDOA, ANKIB1, AP3D1, APOBEC1, ARHGAP44, ASCC2, ASIC2, ATF4, ATP1A2, ATP5MC2, ATP6V0A1, B3GALT2, B4GALT1, BAD, BAIAP3, BAZ1B, BCAR1, BOD1L1, BRCA1, BRD1, BRINP1, CACNA1G, CACNG3, CACNG4, CAD, CALCR, CAMK1G, CAMK2B, CCDC124, CELF2, CENPT, CFLAR, CHRNB4, CLASP1, CLU, CNOT1, COASY, COPZ2, CORO1A, CPD, CREBBP, CTCF, CTDP1, CTNNA2, CUL3, CUL7, CX3CL1, CYFIP2, CYP26B1, CYTH3, DAPK2, DAZAP1, DCN, DDHD2, DDX1, DERL2, DICER1, DLG1, DNAH5, DNAH9, DNAJA1, DNM2, DRD2, DVL2, EED, EHD1, EIF2AK2, EIF4B, ELAC2, ELP1, EP300, EPHA5, EPO, ERCC8, ERP44, ESRP2, ETV1, EVX1, FGF21, FGR, FOLH1, FSCN1, FYN, GABRA2, GATA3, GNA15, GNAS, GOPC, GPC1, HARS2, HEXB, HOXA11, HSD17B6, HSP90AB1, HSPA5, HSPB6, HSPD1, HSPE1, IBTK, IFI35, IFNA8, IGF2BP2, IGFBP2, IGSF9B, ING3, IP6K2, IPO11, ISL1, ITGA2B, ITGB5, KDM2B, KDM4C, KIF1B, KITLG, KLHL20, KRIT1, LASP1, LFNG, LIG3, LIMA1, LRP4, MAIP1, MAP3K9, MAPK3, MAPK8IP2, MARK4, MCUB, MED24, MEF2C, MGAT4A, MGST1, MIEF1, MLH1, MSR1, MVP, MYCBP2, MYO3A, NCK1, NDUFAB1, NDUFS1, NGF, NOS1, NR1H4, NRP1, NRXN2, NSF, NUDCD3, OGDH, P2RX7, PAF1, PAFAH1B1, PARP3, PAX6, PAX7, PDE4A, PDE4D, PDE8A, PDK2, PEPD, PEX16, PGM3, PHF7, PIBF1, PICALM, PIK3C2A, PIK3CB, PITPNM2, PLCG1, PLEKHA8, PLXND1, POLB, POLR2J, PON1, PPP2R3A, PPP2R5B, PRKCQ, PRKCZ, PRKD3, PRPF6, PSEN1, PSMA4, PSMB1, PSMD11, PTBP1, PTK2B, PTN, RAB10, RAB27A, RAB27B, RABGAP1, RALBP1, RARB, RBX1, RECQL, RELB, REV3L, RHOA, RNF216, RNH1, ROCK1, RORA, RPS5, RRAGD, SATB2, SCMH1, SCT, SDCCAG8, SEMA3G, SERPINC1, SIRT2, SLC12A2, SLC13A2, SLC25A13, SLC7A2, SLC7A9, SMARCD1, SMPD3, SNX1, SORBS1, SPAG9, SPAST, SREBF1, SRF, ST3GAL1, ST3GAL6, STRAP, STX7, SYT1, SYT13, TACR2, TBC1D10A, TBXAS1, TFAP2B, TGFB1, TKT, TMEM87A, TNR, TNRC6C, TP63, TRAF3IP2, TRIP6, TRPV4, TSG101, TUBG2, UBR2, UCHL5, UGGT2, UNC13D, UPF1, USP36, VMP1, VPS29, VPS35, VPS41, WDR1, WIPI1, XYLT2, YPEL3, YWHAE, ZC3H7B, ZDHHC8, ZMYND11, ZNF207, ZNF76

Column: NIHMS1554664-supplement-Sup_DataSet_5.xlsx-GO_SCZ-Unnamed_11
Caption: top of the list by performing an incremental enrichment analysis (Methods, see Supplementary Data 4–**5**)  Supplementary Data 5 Gene ontologies of brain disorder risk genes based on cMAGMA
Genes (303): AARS1, ABCB5, ACSM3, ACTB, ADAMTS6, ADCYAP1R1, AGK, AGO1, AGO3, AGPS, AKAP11, ALDH3B1, ALDOA, ALS2, ANAPC4, AP2B1, AP3D1, APEX1, APOBEC1, ARHGAP28, ARHGAP44, ARID1B, ARPC3, ATP1A2, ATP2A2, ATP5MC1, ATP6V0A1, ATXN3, B3GAT1, BAIAP3, BAX, BCL2L12, BRCA1, C1GALT1, CACNA1I, CACNA1S, CACNA2D2, CACNG3, CAMK2B, CASP2, CASP8, CCNT2, CD46, CD74, CDC27, CDC42, CDK5, CELF4, CERT1, CFLAR, CHDH, CHMP2B, CIRBP, CLDN11, CLIP1, CLU, CNGB1, CNOT4, COBL, CORO1A, CREB1, CREBBP, CROT, CTNS, CUL3, CUL7, CYP2D6, CYRIB, DARS2, DCUN1D4, DDX18, DGCR8, DHODH, DHX33, DLG1, DLX2, DNAH5, DNAJB1, DNM2, DNMT3B, DOC2A, DPF1, DRD4, DVL2, DYNC1I2, EDC4, EDEM2, EIF2AK1, EIF2AK2, EIF2B3, EIF3B, ELAVL1, ELOVL1, EP300, EPHA3, EPN2, EPO, F7, FARP2, FAS, FBXL3, FGFR2, FOXO3, FOXP1, FSTL3, FURIN, FUS, FUT8, FUZ, FXR1, FZD3, GABBR2, GABRB1, GIPR, GLYCTK, GNAI3, GNAS, GNB1, GOPC, GOSR1, GRAP2, GRHL2, GSS, GTF3C1, GUCY2C, H2AZ2, HCK, HES1, HMGCR, HOMER3, HOXA11, HSPA9, HSPD1, IFNA5, IFRD1, IGSF21, IP6K2, IRAG1, ITCH, ITGA3, ITGAL, JAG1, KCNG1, KCNK2, KCTD10, KDM3B, KDM4A, KIF1B, KIF26A, KIF2A, LAMC3, LETM2, LIMA1, LRP1, LRP6, LRP8, LRRC4, LTBP1, LTK, MAP2K3, MAP2K7, MAPK3, MAPK8IP2, MARK2, MATK, MDK, ME1, MECOM, MEF2C, MLXIPL, MYCBP2, MYH13, MYH7, NAV3, NCKAP1, NCOA1, NDRG4, NDUFAB1, NDUFB4, NEDD4, NEURL1, NFE2L1, NFKB1, NGFR, NISCH, NME3, NME8, NOS1, NOS2, NOTCH3, NRP1, NRXN1, NRXN2, NRXN3, NUP50, OAT, P2RX6, P2RX7, PACSIN3, PAFAH1B1, PAX6, PCDHB4, PDE6C, PDIA5, PDK4, PEPD, PGM2L1, PHLPP2, PIAS2, PICALM, PIK3CB, PKD1, PKN3, PLA2G15, PLCB2, PLXND1, POLR3B, POMT2, PPM1F, PPP1R16B, PPP2R3A, PPP4C, PRKAR2B, PRKCD, PRKCQ, PRPF31, PSD, PSEN1, PTBP1, PTGIS, PTK2B, PTN, PUM2, RAB14, RAB18, RABGAP1, RAD51, RAI1, RANBP1, RANGAP1, RBFOX1, REST, REV3L, RHOA, RIPOR1, RNASET2, RORA, RPTOR, RPUSD1, RRAGD, SBNO2, SETD6, SFPQ, SIRT2, SLC32A1, SLC44A1, SNAI2, SNAP23, SNAP91, SNRNP40, SNX1, SNX19, SOX8, SPAG5, SPATA20, SPCS1, SPO11, SPOCK1, SPTBN1, SRP54, SS18L2, ST3GAL6, STAB2, STUB1, STYK1, SYNGR1, SYT1, SYT13, TBC1D5, TFAP2B, TGFBR3, THOC5, TNK2, TOP2B, TP53BP1, TRAF4, TRAM2, TSG101, TTC19, TTC21B, TTLL1, TUBG1, UFD1, USP36, VAMP3, XBP1, XRCC3, XRN2, XYLT2, YWHAE, ZDHHC2, ZFYVE21, ZNF207

Column: NIHMS1554664-supplement-Sup_DataSet_5.xlsx-GO_SCZ-Unnamed_12
Caption: top of the list by performing an incremental enrichment analysis (Methods, see Supplementary Data 4–**5**)  Supplementary Data 5 Gene ontologies of brain disorder risk genes based on cMAGMA
Genes (312): AARS1, AASS, ABCB1, ABCC2, ABITRAM, ACADVL, ACTB, ADAM15, ADCY2, ADIPOR2, ADSS2, AGO3, AGO4, AICDA, AKR1B1, AKT3, AMBRA1, ANAPC5, ANLN, AP3M2, APH1A, ARID5B, ASPM, ASTE1, ATG5, ATP2C1, ATP5MG, ATP6V0A1, AXIN1, B3GALT1, B4GALT1, B4GALT2, BACH2, BAZ1B, BIRC3, BRCA1, CACNA1A, CACNA1G, CAMK2A, CAPN3, CAV1, CD38, CD40, CDC42, CENPM, CEP41, CFAP61, CHD8, CHMP2B, CHMP4B, CHRNA4, CLTCL1, CNOT2, CNOT4, CP, CPEB1, CREB1, CREBBP, CRK, CROCC, CRTC2, CSF3, CSMD1, CUL3, CUL7, CYLD, DAPK2, DAPP1, DDX11, DDX20, DDX24, DLG1, DLG4, DLX2, DNAH11, DNAJA3, DNAJC11, DNM2, DPEP3, DPYSL2, DRD2, EFHC1, EHD2, EIF2AK2, EIF4B, EIF4G3, EIF5, ELL, ELOVL5, ELP1, EML1, ENO1, EP300, EPB41L2, EPS15, ERI1, EYA2, FARP2, FERMT1, FGF8, FKBP1A, FLT4, FURIN, FUS, FXR1, FYN, GABARAPL2, GABRB3, GLI3, GNAS, GOPC, HACD3, HIPK2, HMOX2, HOXA11, HSPD1, ICAM1, IFNA16, IFNA6, IFRD1, IK, IKBKB, JADE1, JAG1, JAK2, JKAMP, KCNQ1, KDM4C, KIF1B, KIF2A, KIFAP3, KLC1, KMT2A, KRT33A, LARGE2, LRP1, LRP4, LRP8, LTF, MAN2A1, MAP3K4, MAPK3, MAPK8IP2, MAPRE3, MARK2, MDGA2, MED1, MED24, MED25, MET, MGAT3, MKS1, MLXIPL, MPO, MTRFR, MYLIP, MYOG, NANS, NCAPG, NDUFB2, NFYC, NGEF, NME3, NME4, NME8, NOS1, NPC2, NRGN, NTRK3, NUCKS1, NUDT1, NUMB, P2RX7, PAFAH1B1, PANK3, PAX6, PCDHA6, PCM1, PDE10A, PDK2, PEX10, PGM3, PIK3CB, PIP5K1B, PLCG1, PLCH2, PLOD3, PLXND1, POLA2, POU1F1, POU2F3, PPARG, PPP1R1B, PPP2R5B, PPP2R5E, PRDM1, PRKAR2B, PRKCB, PRKCD, PRKCQ, PRKD2, PRMT1, PRMT5, PRORP, PROX1, PSEN1, PSMC4, PTBP2, PTCD2, PTGES3, PTGES3L-AARSD1, PTK2B, PTK7, PTN, PUM2, PYCARD, PYGM, RAB21, RAB25, RAB27B, RAB2A, RABEP1, RALBP1, RANBP1, RANGAP1, RAPGEF3, RASGRF1, RBKS, REEP1, RHOA, RNF126, RNF7, RPL18, RPS20, RPTOR, RTN4, SACS, SEC11A, SEC22C, SEMA3A, SEZ6, SF3B1, SLA2, SLC1A3, SLC46A1, SLC7A8, SLC8A1, SLC8A3, SLF2, SMARCD1, SMG6, SNAP91, SNCB, SNORC, SNRNP70, SNX5, SOS1, SOX8, SPAG9, SPAST, SPDYA, SPO11, SRF, ST3GAL4, STX7, SUN2, SYT1, TAB1, TACR2, TEAD3, TFAP2B, TIGAR, TIMP4, TMEM38A, TNFRSF13C, TNK2, TNRC6C, TP53BP1, TP53INP2, TRAPPC3, TRIM37, TRIT1, TRPC4, TSR3, TTBK1, TTK, TUBG2, TUBGCP4, TUT7, UBA6, UBE2K, UFD1, UGGT2, UPF1, USH1C, USH2A, USP36, VAMP3, VPS26B, VPS35, VPS41, WAPL, WBP11, WNK1, WNT3, XBP1, YBX3, YWHAE, ZCCHC8, ZDHHC4, ZMYND8, ZNF207

Column: NIHMS1554664-supplement-Sup_DataSet_5.xlsx-GO_SCZ-Unnamed_13
Caption: top of the list by performing an incremental enrichment analysis (Methods, see Supplementary Data 4–**5**)  Supplementary Data 5 Gene ontologies of brain disorder risk genes based on cMAGMA
Genes (307): ABCB4, ABL1, ACTB, ACVR2B, ADAM10, ADD2, ADSS2, AGO1, AMBRA1, AMH, ANK3, ANKFY1, ANLN, ANP32B, AP1M1, APPBP2, ARFGEF1, ARHGAP44, ASCC3, ATG5, ATP13A1, ATP2A3, ATP2B1, ATP2B4, ATP5PD, ATP9A, ATXN7L3, B3GAT1, B4GALT1, BAG4, BAG5, BAIAP2L1, BHLHE41, BNIP3L, BRF2, CAMK1D, CAPG, CAPN3, CASP14, CCNT2, CD14, CD4, CDC23, CDC42, CDK5, CDK5R1, CELF2, CENPA, CEP295NL, CHAC1, CHGA, CHMP4B, CHMP5, CHRNA3, CIRBP, CLASP1, CLDN18, CLTCL1, CLU, CNOT1, CNOT4, COL1A1, CPEB3, CREB1, CRK, CTDP1, CTNNA1, CTNNA2, CYTH3, DDX20, DEPDC1, DGKI, DHX33, DKK4, DLG1, DLG4, DNAH1, DNAH5, DNAJA2, DNAJA3, DNM2, DOK5, DOT1L, DPEP3, DRD4, DTD2, DYNC1I2, DYRK4, EDC4, EIF2AK2, EIF3B, EIF3I, ELL, ELN, ELP4, EP300, EPB41L3, ERBB4, ESR1, ETF1, FGFR1, FKBP1A, FLT3, FNIP2, FOXC1, FOXO3, FOXP1, FUT1, FYN, GABRA2, GABRA5, GADD45A, GATA3, GCNT3, GGCX, GNAI3, GNAS, GNB2, GRIN2A, GRM3, GSTO2, HEXB, HIPK2, HIRA, HRH3, HSPD1, HTR2A, IBTK, ICAM1, IFNA10, IFNA8, IGF1, INAVA, IYD, JAK2, JARID2, JKAMP, KALRN, KCNQ1, KIF2A, KLHL21, LIPC, LMAN1, LNPEP, LRP2, LRP4, LRP6, LRP8, MAN2B1, MAP2K7, MAPK1, MAPKAPK5, MARK4, MAVS, MCOLN3, MDGA2, MEF2C, MEGF8, MIA3, MIEF1, MLXIPL, MMP16, MOB4, MOXD1, MSH4, MT3, MTMR3, MTSS2, MYLIP, NCAPH, NCDN, NCK2, NDE1, NDUFB7, NISCH, NME4, NME5, NOS1, NR1H3, NR1H4, NSF, OGFOD2, OGN, P2RX3, P4HA2, PAF1, PALM, PANK2, PAX6, PCDHGA2, PDE10A, PDE4B, PDE4D, PDE8B, PDK2, PFN1, PHF13, PHF2, PHF23, PIBF1, PICALM, PIGV, PIK3C2B, PLCL2, PMM1, PNPLA8, POLA2, POLR2B, POP1, PPARG, PPP1R16B, PPP2R2B, PPP2R3C, PRKCB, PRMT1, PROX1, PRUNE1, PSEN1, PSMC4, PSME4, PTBP1, PTPRF, RAB3GAP1, RAB6B, RABEP1, RALA, RANGAP1, RAPGEF4, RC3H1, RELB, RHEB, RHOA, RNF216, RORA, RPEL1, RPGRIP1L, RPL18, RPL19, RPL5, RPS6KA2, SCFD1, SCMH1, SEMA3C, SEMA5B, SF3B1, SGCZ, SLC27A5, SLC6A4, SLC8A1, SLC9A1, SLF1, SNRNP40, SOX8, SPI1, SREBF2, SRF, ST6GALNAC2, ST8SIA1, STAG3, STAM2, STAR, STAT1, STAU1, STAU2, STUB1, STX1B, SYT1, TAOK2, TARBP2, TARS2, TBC1D13, TEK, TFAP2B, THOC1, TNFSF13B, TNNC2, TNRC6B, TOLLIP, TP53BP2, TPH2, TRIM37, TUBG2, TXK, UBE2D3, UGGT2, UGT8, UQCRC1, USP28, USP33, UTP18, VAMP3, VDR, VIL1, VPS4A, WASL, WBP11, WNT3, WWC1, XRCC5, YWHAE, ZBTB32, ZDHHC5, ZFAND2B, ZFYVE16, ZNF207, ZNF365, ZRANB1

Column: NIHMS1554664-supplement-Sup_DataSet_5.xlsx-GO_SCZ-Unnamed_14
Caption: top of the list by performing an incremental enrichment analysis (Methods, see Supplementary Data 4–**5**)  Supplementary Data 5 Gene ontologies of brain disorder risk genes based on cMAGMA
Genes (300): ABCB4, ABCC1, ABCC8, ABI1, ACACB, ACHE, ACVR2A, AGO3, AGTPBP1, ANK1, APH1A, APOBEC2, ASCL1, ASNS, ATF4, ATL2, ATP11B, ATP1A2, ATP2B4, ATP2C1, ATP9A, AURKA, B4GALT1, B4GALT2, BAG5, BIRC3, BRCA1, BRPF3, CACNA1A, CACNA1S, CACNB1, CACNG4, CAMK2B, CAPN3, CC2D2A, CD244, CDC20, CDC42, CDK5R1, CDON, CELF4, CENPT, CHMP2A, CHMP4B, CHRNE, CKAP5, CLC, CLNS1A, CNGB1, CNOT1, CORO1A, CPEB3, CPT2, CREB3L1, CYLD, DDX11, DDX17, DLG2, DLG4, DMPK, DNAH6, DNAJA2, DNAJA3, DNM1, DNM2, DNPH1, DOP1A, DPEP2, DRD2, EFNA3, EFNA5, ELL, ELL3, EPB41L2, EPS15, ERBB4, ESPL1, EYA2, EZH2, EZR, F2, FANCL, FBL, FDFT1, FGFR1, FOXO3, FSCN1, FURIN, FUT2, FYN, FZR1, GBA1, GIGYF2, GLRX2, GNB1, GNPNAT1, GRB10, GSK3A, HAMP, HEY2, IFNA2, IFNGR1, ITGA3, ITIH3, JAK2, JMJD6, KAT2B, KCNIP2, KCNQ1, KCTD13, KIF22, KIF26A, KIFAP3, LAMTOR2, LARS2, LBX1, LCAT, LIPC, LMAN1, LNX1, LONP2, LRP8, MAGI2, MAN2A1, MAP4, MAPK1, MAPT, MARK3, MBD3, MCOLN3, MED24, MEF2C, MGAT5, MKKS, MLC1, MLXIPL, MOCOS, MRE11, MTIF2, MYOC, NCAPH, NCK1, NDFIP2, NDST1, NDUFA13, NDUFC1, NDUFS1, NEDD4, NEDD8, NFATC3, NGEF, NLE1, NME5, NOD2, NR1H2, NR1H4, NRP1, NRXN1, NSF, NSFL1C, NSUN2, NTRK3, NTSR1, NUDT1, NUTF2, OAS1, ODAD1, OTX1, P2RX4, P2RX7, PAFAH1B1, PALM, PANK1, PARP3, PAX2, PAX4, PAX6, PAX7, PCDHB2, PDE1A, PDE4D, PDE6C, PDGFRB, PDIA5, PGM3, PHACTR3, PICALM, PIK3C2A, PIK3CB, PKNOX2, PKP2, PLCD3, PLCL2, PLEKHO1, PNKP, POLD1, POLQ, POP7, POU2F2, PPM1A, PPP2R3C, PRKCB, PRKCE, PRKCZ, PRKD1, PRKG1, PROM1, PRPF19, PRPF3, PRSS3, PSEN1, PSMC4, PSMD11, PSME4, PTGIS, PTK2B, PTN, PTPRD, RAB14, RAB21, RAB35, RABEP1, RAD1, RASGRP1, RASIP1, RBX1, RC3H1, RELA, RELB, RNASEH2A, RNF8, RPL26L1, RPS13, RRN3, SEMA3A, SEMA4G, SEMA6D, SERPINE1, SIRT2, SLC17A8, SLC25A24, SLC46A1, SLC9A1, SMG6, SNAP29, SOX4, SPAG9, SPHK2, SPOCK3, SPPL2A, SRF, ST3GAL4, ST6GAL1, STAR, STIMATE-MUSTN1, STMN1, STMN2, STX4, STXBP2, SYT1, SYT13, TAB1, TAF1L, TARBP2, TARS2, TBC1D2, TBC1D22B, TBXA2R, TDP2, TECR, TFAP2B, TGFB2, THOC3, TIGAR, TINF2, TNR, TOP2A, TP63, TRAF1, TRAPPC6A, TRIM37, TRIP13, TRIP4, TYW5, UBE2I, UBQLN4, UCK2, USP36, VAMP3, VAMP8, VPS35, WASL, WNT5A, XBP1, XRCC5, YWHAE, ZFAND6, ZNF365, ZNF385B, ZRANB3

Column: NIHMS1554664-supplement-Sup_DataSet_5.xlsx-GO_SCZ-Unnamed_15
Caption: top of the list by performing an incremental enrichment analysis (Methods, see Supplementary Data 4–**5**)  Supplementary Data 5 Gene ontologies of brain disorder risk genes based on cMAGMA
Genes (298): ABCC8, ABI2, ACAA1, ACSBG1, ACSM2B, ACTB, ACTR6, AGO1, AJUBA, AK3, AMBRA1, ANAPC5, ANK3, ANKS1B, AP2B1, AP4E1, APEX1, APH1B, ASPM, ATG5, ATP1A2, ATP2B1, ATP5PO, ATP6V1A, ATP9A, ATRAID, AVP, B4GALT2, B4GALT6, BAIAP2L1, BCAS3, BCL11A, BRD1, BSN, BTBD1, BTBD18, C8B, CACNA1A, CAMK2A, CAPG, CAPZB, CASP2, CAV2, CCAR1, CCT6B, CD14, CD36, CDC42, CDIPT, CDK5R1, CDKN1B, CDON, CENPA, CHMP5, CHRNA5, CHRNB4, CLASP1, CLCN3, CLINT1, CLK1, CLP1, CNN2, CNOT1, CNOT2, CNTN4, COL11A1, COMT, CPEB3, CPS1, CRAMP1, CREB1, CTDP1, CYP17A1, CYP2D6, CYTH3, DCAKD, DCN, DDX11, DDX49, DGCR8, DLG1, DLG4, DLX1, DNAH11, DNAH7, DNAJC10, DRD4, DROSHA, DTNBP1, EDEM3, EIF2AK1, ELL3, ELOVL1, EP300, EPHA4, ESPL1, EZH2, EZR, FAM13B, FES, FGFR1, FKBP1A, GABRB1, GFAP, GGA1, GIP, GLRB, GNB1, GPI, GPR75, GRAP2, GSK3B, GSTP1, GSX2, HBEGF, HCN2, HES1, HMGA2, HP1BP3, HSP90AA1, HSPD1, HYDIN, IFNA10, IFNA5, IFNA7, IL20RB, IREB2, ISL1, ITGB5, JAG1, KIF16B, KIF1B, KIF20A, KIF22, KLHL20, L3MBTL2, LBR, LIPC, LLGL2, LMOD2, LRP4, LRRC7, MAP3K20, MAPK1, MAPK3, MAPK8IP2, MCOLN3, MEF2C, METAP1D, MFAP4, MGAT4B, MLH1, MLLT1, MRPL18, MT3, MUL1, MUSTN1, MYH9, MYO9A, MYOM2, NBN, NCAPH2, NCBP2, NCDN, NCK2, NDC80, NDUFA13, NDUFB4, NDUFS8, NEFH, NEURL1, NFKB1, NHERF1, NIBAN2, NLGN1, NOS1, NPPB, NR0B2, NR1H4, NRP1, NSF, NSFL1C, NSUN2, NUB1, OTUB2, PADI2, PAFAH1B1, PALS1, PARP3, PAX2, PCDHB3, PCNA, PDE1A, PDE4B, PDGFB, PDIA3, PIK3C3, PKD1, PKLR, PLA2G4F, PLEKHG6, POLA2, POLR3E, PPARGC1A, PPFIA1, PPP1R9B, PPP2R5B, PRDM1, PRKD1, PRKG1, PSMD6, PTK2B, RAB10, RAB27B, RABGAP1, RAI1, RANBP1, RAPGEF1, RAPGEF2, RARB, RB1, RCAN3, REEP5, RELB, RNF216, RPEL1, RPH3A, RPL23, RPL31, RPS9, RRAS, RUNX2, SCN5A, SERGEF, SHB, SLC17A6, SLC1A3, SLC35H1, SLC46A1, SLC7A8, SMARCD3, SPAST, SPDL1, SPO11, SPOUT1, SREBF1, SRF, SSH1, ST6GALNAC3, STAM2, STAT1, STUB1, SYNGR4, TAF4, TAX1BP1, TBC1D1, TBC1D15, TBP, TESC, TEX14, THRSP, TIGAR, TIMM50, TIMP2, TNNT1, TRAF4, TRIM28, TRIP6, TRMT61A, TRPS1, TRPV4, TTLL4, UBE2D3, UBE2M, UBE2S, UBE3D, UCHL5, UGGT2, UMPS, UNC119B, USP2, VEGFA, VPS25, VRK2, VTI1B, WASL, WBP4, WDR62, WDR82, WNK1, WNT5A, XAB2, YIPF1, YWHAE, ZBTB1, ZDHHC1, ZFHX3, ZNF638

Column: NIHMS1554664-supplement-Sup_DataSet_5.xlsx-GO_SCZ-Unnamed_16
Caption: top of the list by performing an incremental enrichment analysis (Methods, see Supplementary Data 4–**5**)  Supplementary Data 5 Gene ontologies of brain disorder risk genes based on cMAGMA
Genes (292): AARS1, ABCA7, ABCC2, ACACB, ACD, ACTB, ADCY1, ADCY7, ADCYAP1R1, AGA, AGBL4, AGO2, AGO4, AKAP6, AKT3, ANAPC15, ANKLE1, AP1B1, APCS, APOC2, ARHGEF2, ARID4A, ARL2, ARL3, ASCC1, ASPM, ATP11A, ATP2A3, ATP6V0A1, ATP6V0B, B4GALT2, B4GALT4, B4GALT6, BACH2, BARX2, BCAT1, BCL11A, BLOC1S2, BMPR1B, BRCA1, BRD1, CACNA1I, CALCOCO1, CASP9, CAT, CCL19, CD4, CD40, CDC73, CDH3, CDK5, CDK9, CHKA, CHMP2A, CLN3, CLTA, CNOT6, CNTNAP1, COA8, COL11A1, CPS1, CREB1, CRK, CRY1, CTPS1, DAO, DCC, DCUN1D5, DDX1, DDX50, DEPDC1B, DHCR24, DLG1, DLG2, DLGAP5, DNAH9, DNM1, DNM2, DPYSL2, DRD2, DSTYK, DUS2, DYNC1I2, DYNC2I2, ECT2, EDEM1, EDN1, EEF1A2, EFNA5, EGF, EGR1, EIF3D, EME1, EML1, ENG, EPS15, ERCC8, EVI5, EYA2, F2, FBXL2, FES, FGFR2, FLRT3, FOLR1, FUZ, GABRB3, GFUS, GNAO1, GNAS, GNB1, GOPC, GRHL2, GRM3, GZMB, HAX1, HCN4, HEY2, HGF, HIPK2, HSP90AB1, HSPA9, IARS1, IARS2, IFNA14, IFNA16, IFNA2, IGF2BP2, IKBKB, IL2, INPP5K, ISL1, ITGAV, JAM3, JARID2, KCNJ11, KDM4A, KIF16B, KIF27, KIF2A, KIF3C, LAMTOR2, LMAN1, LNPK, LRP2, MACF1, MAEA, MAP2, MAP4, MAPK1, MAPK3, MAPRE1, MARK2, MCUR1, MGAT5B, MGST2, MRPS27, MSX2, MTMR4, MTPAP, MTSS1, MXD1, MYO10, NCAM1, NDRG4, NEK4, NEURL1, NHERF1, NOS1, NOTCH1, NR1H3, NRXN3, NSD2, NSF, NSMCE2, NUS1, PACRG, PAX7, PCDHB5, PCM1, PDCD10, PDE1B, PES1, PEX16, PIAS1, PIAS2, PIK3C3, PLEKHJ1, PLEKHO1, POLD1, POLR3G, POMGNT1, PPARG, PPARGC1A, PPP1R3B, PPP5C, PRDX6, PRKAR1A, PRMT1, PSEN1, PSEN2, PSMA4, PSMB10, PTEN, PTN, PTPA, PTPN3, RAB10, RAB18, RAB3GAP1, RAE1, RALA, RANBP9, RAPGEF2, RBMS3, RERE, RIGI, RNF14, RNF8, RPTOR, RRAGD, RRM2B, RSPH4A, RUNX3, RXFP2, SACK1D, SART3, SCN1B, SCNN1A, SDF2L1, SDHA, SETD7, SGIP1, SHISA6, SIPA1L1, SIRT4, SLA2, SLC25A17, SLC25A24, SLC27A6, SLC44A1, SLC8A3, SLC9A1, SLF1, SMU1, SNAP23, SNAPC1, SNRNP40, SPO11, SREBF2, SRF, STRN, STX16, STX4, STXBP2, SUFU, SYNE1, SYT4, TBC1D10A, TBC1D5, TDP2, TEX14, TLR9, TNFRSF13C, TNFRSF1A, TNKS2, TNNC1, TNRC6A, TOP2B, TP53I3, TRIM8, TRIP4, TRPV4, TTLL7, TYW5, UBQLN1, UBR2, UCK2, UFD1, USP48, VPS35, VPS4A, WAC, WDR1, WNT5A, XBP1, XRCC3, ZBTB7B, ZDHHC12, ZMYND8, ZNF430, ZW10

Column: NIHMS1554664-supplement-Sup_DataSet_5.xlsx-GO_SCZ-Unnamed_17
Caption: top of the list by performing an incremental enrichment analysis (Methods, see Supplementary Data 4–**5**)  Supplementary Data 5 Gene ontologies of brain disorder risk genes based on cMAGMA
Genes (289): A4GALT, ABCD3, ACTL6B, AGO1, AGO2, AGO4, AK4, AK5, AP1B1, AP1G1, APH1A, APOBEC1, ARAP2, ARHGEF2, ARID1B, ARL13B, ARL2, ARL6, ARPP19, ASNS, ATP6V0B, ATP6V1H, AXIN2, B4GALT1, B4GALT4, BCHE, BCS1L, BNIP3L, BOLL, BRCA1, C3, CACNA1A, CACNG5, CAPN1, CAPN3, CASP1, CBL, CCL21, CDC73, CDK5, CDKN1A, CEMIP, CHST8, CIART, CLU, CMPK1, CORO1A, CPT2, CSF2RB, CTDNEP1, CTDP1, DAPP1, DDX25, DHPS, DLG1, DLX1, DNAI1, DNAJA1, DNAJC17, DOP1A, DPCD, DPYSL2, DRC9, DYNC1I2, EFNA4, EGR1, EIF2S1, EIF5, ELFN1, ELN, ELP2, ELP4, EML1, EPHA7, ERLIN1, ESRP2, FCGR1A, FGF8, FGFR2, FLCN, FOLR3, FOXO3, FOXP2, FUS, FUZ, FYN, GABRA5, GADD45A, GCKR, GCLM, GEMIN5, GIGYF2, GLYR1, GNA13, GNAS, GOPC, GSK3A, GTF3C3, GUCY1B1, HIP1, HIRA, HOXA7, HRH3, HSPD1, HYAL2, IFNA13, IFNA7, IGFBP2, IL5, INSRR, ITGB5, JAK2, JAM3, JOSD1, KARS1, KAT8, KCNB1, KCNC4, KIF16B, KIF20A, KIF2A, KLC3, KLHL24, KMT2A, LCAT, LCMT2, LMX1B, LRP2, LRP6, M1AP, MAP1A, MAP3K4, MAU2, MCCC1, MCHR1, MCOLN3, MECOM, MEF2C, MFNG, MGAT2, MLH1, MMP9, MOXD1, MRAP2, MSH2, MSH6, MTHFD2, MTMR3, MVP, MYO3B, MYOM2, NAGA, NCAPD3, NCAPH2, NDUFS7, NEDD4, NFE2, NME6, NNAT, NOTCH1, NR1H3, NR2F2, NR4A2, NRP1, NRXN1, NSUN2, NUP88, OTOA, OXT, P2RX7, P3H2, PADI2, PAFAH1B1, PAIP2B, PCBP2, PCDHB6, PCGF6, PDE11A, PDE1B, PDE4D, PDGFRL, PIAS2, PIGB, PKD1, PKIB, PLAA, POLD1, POPDC1, POU1F1, POU2F2, PPM1G, PPP1R1B, PRDM16, PRKCE, PRMT8, PSEN1, PSMC4, PTK2B, PTK6, RAB27A, RAB8B, RANGAP1, RAPGEF2, RC3H1, RELA, RGS2, RHBDD1, RHOA, RIF1, RNF112, RNF126, RNF14, RNF185, RNF7, ROPN1B, RORA, RPF1, RPL11, RPP40, RTN4RL1, SACK1D, SAMHD1, SCN5A, SDCCAG8, SDF2, SEC31B, SESN1, SFRP2, SGTA, SH3RF1, SKIC8, SLA2, SLC4A8, SLC67A1, SMARCD3, SMG6, SNAP23, SNRPA, SNRPB, SNX1, SOCS2, SOX5, SPRY2, SSH1, ST3GAL3, STAP1, STAT1, STBD1, STIMATE, STMN1, STN1, STX10, STX7, SUMO1, SUN1, SYT1, TAB1, TBC1D1, TDP2, TEKT2, TET1, TFAP2B, TINF2, TMEFF2, TNNI3, TOPORS, TP53BP1, TRAF4, TRPV4, TTLL8, TTYH1, U2AF2, UBE2K, UBR2, UBR5, UNC119, USP28, VAMP3, VIM, VPS25, VPS36, VRK1, WASF1, WNT5A, YRDC, ZDHHC19, ZFYVE27, ZNF365, ZNF385D
